Source: Rummagene, which extracts columns of genes from supplementary tables. Genes are given as human symbols even where the study used another organism, and not in the table's order.

Genes (12): EPS15, MELK, NUF2, PLEKHH2, PLPP1, RNASEH2A, S100P, THYN1, TIMM17A, TSC1, USP47, ZBTB16
Column: oncotarget-08-14003.nxml--Gene_symbol
Caption: in a large public clinical microarray database using the Kaplan-Meier plotter (http://kmplot.com/) (Figure 2) [**1**]  Twelve-gene prognostic gene signatureEPS15MELKNUF2RNASEH2AS100PTHYN1TIMM17ATSC1USP47ZBTB16PLPP1PLEKHH2

Genes (126): ANLN, ASPM, ATAD2, AURKA, AURKB, BIRC5, BORA, BUB1, BUB1B, CCNA2, CCNB1, CCNB2, CCNE2, CCT3, CDC20, CDC45, CDCA3, CDCA5, CDCA8, CDK1, CDKN3, CDT1, CENPA, CENPE, CENPF, CENPM, CENPN, CENPU, CEP55, CKS2, CSE1L, CTPS1, DBF4, DCAF13, DDIAS, DDX39A, DEPDC1, DLGAP5, DTL, E2F8, ECT2, EZH2, FANCI, FEN1, FOXM1, GEMIN6, GINS1, GPAM, GSPT1, GTSE1, H2AZ1, HMGA1, HMGB3, HMMR, IQGAP3, JPT1, KIF11, KIF14, KIF20A, KIF23, KIF2C, KIF4A, KNL1, KPNA2, LMNB1, LSM4, MACROH2A1, MAD2L1, MCM2, MELK, MKI67, MND1, MRS2, MTFR2, MTHFD2, NDC80, NEK2, NSD2, NUF2, NUSAP1, OIP5, ORC6, PBK, PCLAF, PCNA, PLA2G12A, PNP, PRC1, PTTG1, PYCR1, RAB22A, RACGAP1, RAD51, RAD51AP1, RNASEH2A, RRM2, RRP15, S100P, SACK1D, SGO2, SLC16A3, SNRPG, SPAG5, SQLE, STIL, STMN1, TACC3, TBCE, TIMELESS, TIMM17A, TK1, TMPO, TOP2A, TP53RK, TPX2, TRIP13, TTK, UBE2C, UBE2S, UBE2T, UCHL5, UGGT1, UHRF1, WDR12, ZWILCH, ZWINT
Column: oncotarget-08-14003-s005.xlsx-GO_382_RFS_genes-Unnamed_3

Genes (124): ANLN, ASPM, ATAD2, AURKA, AURKB, BIRC5, BORA, BUB1, BUB1B, CCNA2, CCNB1, CCNB2, CCNE2, CCT3, CDC20, CDC45, CDCA3, CDCA5, CDCA8, CDK1, CDKN3, CDT1, CENPA, CENPE, CENPF, CENPM, CENPN, CENPU, CEP55, CKS2, CSE1L, CTPS1, DBF4, DCAF13, DDIAS, DDX39A, DEPDC1, DLGAP5, DTL, E2F8, ECT2, EZH2, FANCI, FEN1, FOXM1, GEMIN6, GINS1, GPAM, GSPT1, GTSE1, H2AZ1, HMGA1, HMGB3, HMMR, IQGAP3, JPT1, KIF11, KIF14, KIF20A, KIF23, KIF2C, KIF4A, KNL1, KPNA2, LMNB1, LSM4, MACROH2A1, MAD2L1, MCM2, MELK, MKI67, MND1, MRS2, MTFR2, MTHFD2, NDC80, NEK2, NSD2, NUF2, NUSAP1, OIP5, ORC6, PBK, PCLAF, PCNA, PLA2G12A, PNP, PRC1, PTTG1, PYCR1, RAB22A, RACGAP1, RAD51, RAD51AP1, RNASEH2A, RRM2, RRP15, S100P, SACK1D, SGO2, SLC16A3, SNRPG, SPAG5, SQLE, STIL, STMN1, TACC3, TIMELESS, TIMM17A, TK1, TMPO, TOP2A, TP53RK, TPX2, TRIP13, TTK, UBE2C, UBE2S, UBE2T, UCHL5, UGGT1, WDR12, ZWILCH, ZWINT
Column: oncotarget-08-14003-s005.xlsx-GO_382_RFS_genes-Unnamed_6

Genes (191): AASS, ABCA6, ABCA8, ABCA9, ABLIM3, ACACB, ACKR1, ACSS2, ADAM33, ADCY4, ADGRA2, ADH1B, ADH1C, AHNAK, AKAP12, ALDH1A2, ANXA11, AQP1, ARHGAP20, ARID5B, BIN1, C6orf89, CA4, CAV1, CAVIN2, CBX7, CCDC50, CD300LG, CD302, CDC14B, CDH5, CDO1, CFD, CFH, CHL1, CHRDL1, CIDEA, CIDEC, CLDN5, CLIC5, CLU, COL6A6, CORO2B, CREBRF, CRIM1, CXCL12, CYBRD1, DAAM2, DIPK2B, DIXDC1, DLC1, DPT, EBF1, ECRG4, ECSCR, EDNRB, EEPD1, EFEMP1, EGFLAM, EMCN, ENPP2, EPS15, ERG, EZH1, F3, FAXDC2, FBLN5, FGF2, FHL1, FLRT2, FOXO1, FREM1, FXYD1, GALNT16, GAS6, GAS7, GIMAP8, GNAQ, GPD1, GPIHBP1, GPRASP1, HLF, HOXA2, HOXA5, HOXA7, HSPA12B, HSPB6, IGF1, IGFBP6, IGSF10, IL11RA, IL33, INPP1, ITIH5, ITM2A, ITSN1, JAM2, JAM3, LETMD1, LHFPL6, LIFR, LIMS2, LMO2, LPAR1, LPAR6, LTBP4, MAB21L1, MAOA, MEOX1, MFAP4, MICU3, MMRN2, MOB3B, MPPE1, NDN, NDRG2, NOSTRIN, NTRK2, OGN, OMD, P2RY12, PAMR1, PDE2A, PDE7B, PDGFD, PEAR1, PELI2, PER1, PER2, PER3, PGM5, PHYHD1, PIK3R1, PLEKHH2, PLIN1, PLPP1, PLPP3, PLSCR4, POU6F1, PPP1R12B, PTPRB, PURA, RBMS3, RGL1, RHOJ, RILPL2, RUNX1T1, SAP30L, SCARA5, SCN4B, SEMA3G, SERPING1, SETBP1, SH3BGRL2, SLC19A3, SLIT3, SMARCA2, SMOC2, SNTB2, SORBS1, SRSF8, SSPN, STARD13, STAT5B, SYN2, TACC1, TEF, TGFBR2, TGFBR3, TIMP4, TINAGL1, TNFSF12, TNS1, TNS2, TNXB, TSC1, TSHZ2, TSPAN7, TXNIP, USP47, UTRN, VAPA, VEGFD, VPS36, VWF, ZBTB16, ZBTB4, ZC3H6, ZCCHC24, ZFP36L2, ZHX3
Column: oncotarget-08-14003-s005.xlsx-GO_382_RFS_genes-Unnamed_13

Genes (186): AASS, ABCA6, ABCA8, ABCA9, ABLIM3, ACACB, ACKR1, ACSS2, ADAM33, ADCY4, ADGRA2, ADH1B, ADH1C, AHNAK, AKAP12, ALDH1A2, ANXA11, AQP1, ARHGAP20, ARID5B, BIN1, C6orf89, CA4, CAV1, CAVIN2, CBX7, CCDC50, CD300LG, CD302, CDC14B, CDH5, CDO1, CFD, CFH, CHL1, CHRDL1, CIDEA, CIDEC, CLDN5, CLIC5, CLU, COL6A6, CORO2B, CREBRF, CRIM1, CXCL12, CYBRD1, DAAM2, DIPK2B, DIXDC1, DLC1, DPT, EBF1, ECRG4, ECSCR, EDNRB, EEPD1, EFEMP1, EGFLAM, EMCN, ENPP2, EPS15, ERG, EZH1, F3, FAXDC2, FBLN5, FGF2, FHL1, FLRT2, FOXO1, FREM1, GALNT16, GAS6, GAS7, GIMAP8, GNAQ, GPD1, GPRASP1, HLF, HOXA2, HOXA5, HOXA7, HSPA12B, HSPB6, IGF1, IGFBP6, IGSF10, IL11RA, IL33, INPP1, ITIH5, ITM2A, ITSN1, JAM2, JAM3, LETMD1, LHFPL6, LIFR, LIMS2, LMO2, LPAR1, LPAR6, LTBP4, MAB21L1, MAOA, MEOX1, MFAP4, MICU3, MMRN2, MOB3B, MPPE1, NDN, NDRG2, NOSTRIN, NTRK2, OGN, OMD, P2RY12, PAMR1, PDE2A, PDE7B, PDGFD, PEAR1, PELI2, PER1, PER2, PER3, PGM5, PHYHD1, PIK3R1, PLEKHH2, PLIN1, PLPP1, PLPP3, PLSCR4, POU6F1, PPP1R12B, PTPRB, PURA, RBMS3, RGL1, RHOJ, RILPL2, RUNX1T1, SAP30L, SCARA5, SCN4B, SEMA3G, SERPING1, SETBP1, SH3BGRL2, SLC19A3, SLIT3, SMARCA2, SMOC2, SNTB2, SORBS1, SSPN, STARD13, STAT5B, SYN2, TACC1, TEF, TGFBR2, TGFBR3, TIMP4, TINAGL1, TNFSF12, TNS1, TNS2, TNXB, TSC1, TSHZ2, USP47, UTRN, VAPA, VEGFD, VPS36, VWF, ZBTB16, ZBTB4, ZC3H6, ZCCHC24, ZFP36L2, ZHX3
Column: oncotarget-08-14003-s005.xlsx-GO_382_RFS_genes-Unnamed_16

Genes (1716): AASS, ABCA5, ABCA6, ABCA8, ABCA9, ABCB1, ABCG2, ABHD14B, ABI3BP, ABL1, ABLIM1, ABLIM3, ABTB3, ACACB, ACADS, ACADVL, ACBD5, ACCS, ACKR1, ACSL4, ACSM1, ACSM3, ACSS2, ACTA2, ACTL6A, ACTR2, ACTR3, ACVR1, ACVR1C, ACVR2A, ACVRL1, ADAM33, ADAMDEC1, ADAMTS1, ADAMTS15, ADAMTS5, ADAMTS8, ADAMTS9, ADCY4, ADD1, ADD3, ADGRA2, ADGRD1, ADGRD2, ADGRF5, ADH1B, ADH1C, ADH5, ADHFE1, ADIPOQ, ADRA2A, ADRB2, AFAP1L2, AFMID, AGFG1, AGO2, AHCTF1, AHNAK, AK5, AKAP12, AKAP19, AKR1C1, AKR1C2, AKR1C3, AKR1D1, ALAD, ALB, ALDH1A1, ALDH1A2, ALDH1A3, ALDH1L1, ALDH6A1, ALDH7A1, ALOX15B, ALPL, ALS2CL, AMIGO2, AMOTL2, AMT, ANG, ANGPTL1, ANGPTL2, ANGPTL4, ANK2, ANKFY1, ANKMY2, ANKRD29, ANKRD30A, ANKRD35, ANKRD65, ANLN, ANO1, ANO6, ANP32E, ANPEP, ANTXR2, ANXA1, ANXA11, AOC3, AOX1, AP1S1, AP2A1, APBB3, APCDD1, APLP2, APOBEC3B, APOD, APOLD1, AQP1, AQP7, ARAP1, ARAP2, ARAP3, ARGLU1, ARHGAP19, ARHGAP20, ARHGAP23, ARHGAP26, ARHGAP36, ARHGAP5, ARHGAP6, ARHGEF12, ARHGEF28, ARHGEF37, ARHGEF40, ARID4B, ARID5A, ARID5B, ARL4A, ARL4C, ARL4D, ARL6IP1, ARLN, ARMCX4, ARPC2, ARRB1, ARRDC3, ARRDC4, ASF1B, ASPA, ASPM, ATAD2, ATF3, ATF7, ATG14, ATG2B, ATP1A2, ATP5MC2, ATP6V0A1, ATP6V1C1, ATP7A, AUNIP, AURKA, AURKB, AUTS2, AXIN2, AZGP1, BACE1, BACH2, BARD1, BBS2, BCAR1, BCLAF1, BDH2, BEGAIN, BEND5, BFAR, BHLHE41, BICC1, BIN1, BIN3, BIRC5, BLCAP, BLM, BLTP2, BLTP3A, BLZF1, BMP2K, BMPR2, BNIP3L, BOC, BORA, BPNT2, BRINP1, BRIP1, BTBD7, BTF3, BTNL9, BUB1, BUB1B, C14orf180, C16orf89, C19orf18, C1R, C1orf115, C1orf21, C2orf68, C2orf69, C3, C3orf80, C4orf46, C6orf120, C6orf89, C7, C8orf58, C8orf88, CA4, CAB39L, CACHD1, CACYBP, CADM3, CALCOCO1, CALD1, CALML3, CAMSAP2, CAPN11, CAPN3, CAPN6, CAV1, CAV2, CAVIN1, CAVIN2, CBX2, CBX3, CBX5, CBX7, CC2D1A, CCDC167, CCDC178, CCDC3, CCDC50, CCDC8, CCDC93, CCL21, CCL28, CCM2L, CCN1, CCN4, CCNA2, CCNB1, CCNB2, CCND2, CCNE1, CCNE2, CCNL1, CCNL2, CCT3, CCT6A, CD109, CD200, CD209, CD248, CD300LF, CD300LG, CD302, CD34, CD36, CD80, CD81, CDC14B, CDC20, CDC25C, CDC27, CDC42EP2, CDC45, CDC6, CDC7, CDC73, CDCA3, CDCA5, CDCA8, CDH5, CDIP1, CDK1, CDKN1C, CDKN3, CDO1, CDS2, CDT1, CEMIP, CENPA, CENPE, CENPF, CENPK, CENPL, CENPM, CENPN, CENPU, CEP350, CEP55, CEP68, CEP89, CES1, CES2, CFAP69, CFD, CFH, CFI, CFLAR, CGNL1, CH25H, CHAC2, CHCHD3, CHD2, CHD9, CHEK1, CHID1, CHKB, CHL1, CHML, CHRDL1, CIAO1, CIDEA, CIDEC, CIP2A, CIRBP, CISD2, CIT, CITED1, CKAP2, CKAP2L, CKAP4, CKS2, CLDN11, CLDN19, CLDN5, CLDN8, CLEC3B, CLIC5, CLIP3, CLMN, CLU, CLXN, CMA1, CMPK2, CMTM7, CMYA5, CNIH4, CNN1, CNRIP1, CNST, CNTN1, CNTNAP3, COL10A1, COL11A1, COL14A1, COL16A1, COL17A1, COL4A6, COL6A6, COLEC12, CORO2B, COX20, COX7A1, CPXM1, CRACR2B, CRCP, CREB5, CREBRF, CRIM1, CRIPT, CRTAP, CRY2, CRYBG3, CSE1L, CSNK1G1, CSNK2A1, CSRNP1, CSRNP3, CSRP1, CTDSP1, CTDSP2, CTDSPL, CTF1, CTHRC1, CTNND1, CTPS1, CTSG, CTXN1, CX3CL1, CX3CR1, CXCL10, CXCL12, CXCL14, CXCL2, CYB5D2, CYBRD1, CYCS, CYGB, CYP26A1, CYRIB, CYYR1, CZIB, DAAM2, DAB2, DAB2IP, DACT2, DAP3, DBF4, DCAF1, DCAF13, DCAF17, DCBLD1, DCDC2, DCHS1, DCLK1, DCN, DCTPP1, DCUN1D1, DCUN1D3, DCUN1D5, DDB2, DDIAS, DDR2, DDX17, DDX39A, DELE1, DENND2B, DENND5A, DEPDC1, DERL1, DERL2, DHRS1, DHRS12, DHX9, DIAPH3, DIPK2B, DIRAS3, DIXDC1, DKC1, DKK2, DKK3, DLC1, DLGAP5, DLK1, DLL1, DNAAF9, DNAH1, DNAH14, DNAJC18, DNASE1L3, DNMT3A, DOCK1, DONSON, DOP1A, DORIP1, DPP8, DPT, DPYSL2, DSCC1, DSN1, DST, DTL, DTYMK, DUSP1, DUSP3, DUSP6, DYNC2H1, DYRK2, E2F2, E2F3, E2F8, EBF1, EBF2, ECE2, ECHDC2, ECM2, ECRG4, ECSCR, ECT2, EDF1, EDN3, EDNRB, EEF1A1, EEF2, EEPD1, EFCAB14, EFEMP1, EFEMP2, EFNB3, EGFL7, EGFLAM, EGFR, EGR1, EGR2, EGR3, EHD2, EHD4, EIF1, EIF3F, EIF3L, EIF4A1, EIF4B, EIF4EBP2, EIF5B, ELMOD3, ELOA, ELOVL5, ELOVL6, EMCN, EME1, ENAH, ENG, ENOSF1, ENPP2, ENTPD1, ENTPD7, ENTREP1, EOGT, EPAS1, EPB41L4A, EPHA2, EPHX2, EPRS1, EPS15, EPSTI1, ERCC1, ERG, ERGIC2, ESCO1, ESPL1, ETNK1, ETS2, ETV5, EVC, EVC2, EXO1, EXOC5, EZH1, EZH2, F10, F11R, F13A1, F3, FABP4, FAF2, FAHD1, FAM114A1, FAM120A, FAM120B, FAM13A, FAM13C, FAM162B, FAM20A, FAM20B, FAM3D, FAM43A, FANCI, FASTKD2, FAT2, FAT4, FAXDC2, FBLN1, FBLN5, FBRSL1, FBXO28, FBXO31, FBXO32, FBXO45, FBXO5, FBXW4, FCER1A, FCGBP, FCGRT, FCN2, FDFT1, FEN1, FER, FEZ1, FGF1, FGF2, FHIP1B, FHIP2B, FHL1, FHL5, FHOD3, FILIP1L, FIRRM, FLAD1, FLNC, FLRT2, FLT4, FLVCR1, FMO1, FMO2, FMO5, FMOD, FN1, FNDC1, FOLR2, FOS, FOSB, FOXM1, FOXN3, FOXO1, FOXP1, FOXP2, FREM1, FRMD6, FSAF1, FST, FSTL1, FTO, FXYD1, FYB2, FYRD1, FZD4, G0S2, G2E3, GALNT15, GALNT16, GAPDH, GARRE1, GART, GAS1, GAS2L3, GAS6, GAS7, GCOM1, GDF10, GEM, GEMIN6, GEN1, GFPT1, GGTA1, GGTLC1, GHR, GIMAP8, GINS1, GINS2, GJB2, GLG1, GLRX2, GLT8D2, GMPR2, GNA11, GNAL, GNAQ, GNB5, GNG11, GNG7, GNMT, GOLGA8A, GOLGA8B, GOLGA8H, GOLT1B, GPAM, GPATCH2, GPC3, GPD1, GPIHBP1, GPR146, GPRASP1, GPRASP2, GPSM2, GPX3, GRAMD2A, GRAMD2B, GREM2, GRP, GSDME, GSK3B, GSN, GSPT1, GSTM1, GSTM2, GSTM3, GSTM5, GTSE1, GYPC, H2AX, H2AZ1, H2AZ2, H3-3B, HABP4, HAS3, HAUS2, HAUS3, HBB, HDIP1, HECTD1, HELLS, HERC3, HEXIM1, HGF, HIC1, HIF1AN, HJURP, HLF, HMBOX1, HMGA1, HMGB2, HMGB3, HMGCS2, HMMR, HNRNPDL, HNRNPH2, HOXA3, HOXA5, HOXA7, HPD, HPS1, HPS4, HPSE, HPSE2, HSD17B6, HSP90AA1, HSP90B1, HSPA12B, HSPB2, HSPB6, HSPB7, HSPH1, HTATIP2, HYCC1, HYI, ID4, IER2, IFFO2, IFI30, IFRD1, IGBP1, IGF1, IGFBP4, IGFBP6, IGIP, IGSF10, IK, IL11RA, IL17RD, IL20RA, IL33, IL4R, ILF3, ILK, IMPDH2, INHBA, INHBB, INHBC, INMT, INPP1, INTS7, INTS8, INTU, IP6K2, IQCN, IQGAP2, IQGAP3, IRS2, ISG15, ISG20L2, ISM1, ITCH, ITGA1, ITGA10, ITGA3, ITGA7, ITGA9, ITGB4, ITGBL1, ITIH5, ITM2A, ITPR1, ITSN1, JADE2, JAG2, JAM2, JAM3, JCHAIN, JMJD1C, JMJD7, JPT1, JUN, JUND, KANK2, KANK3, KANSL3, KAT5, KCNAB1, KCNE1, KCNIP2, KCNJ16, KCNJ2, KCNMA1, KCNMB1, KCTD10, KCTD12, KDM1B, KDM3B, KDM7A, KIAA1217, KIAA1671, KIF11, KIF13B, KIF14, KIF15, KIF18A, KIF18B, KIF20A, KIF21A, KIF23, KIF26A, KIF2C, KIF4A, KIFC1, KIRREL1, KIT, KLC1, KLF2, KLF4, KLF9, KLHL13, KLHL2, KLHL21, KLHL29, KLHL36, KLK2, KMT2A, KMT2B, KNL1, KNOP1, KNTC1, KPNA1, KPNA2, KPNB1, KRT14, KRT15, KRT17, KRT5, KYAT1, LAGE3, LAMA2, LAMA3, LAMB2, LAMB3, LAMC1, LAMC3, LARP4, LAYN, LCA5, LCAT, LDB2, LDHD, LDLRAP1, LEP, LEPR, LEPROT, LETMD1, LHFPL6, LIFR, LILRB5, LIMA1, LIMS1, LIMS2, LIN9, LIPE, LIX1L, LMBRD1, LMNB1, LMO2, LMOD1, LONP2, LPAR1, LPAR6, LPCAT2, LPGAT1, LPP, LRCH1, LRFN5, LRIG1, LRP1, LRP10, LRP8, LRR1, LRRC58, LRRN4CL, LSG1, LSM4, LTBP2, LTBP4, LTC4S, LTN1, LUZP1, LYPD6, LYRM9, LYVE1, LZTS1, MAB21L1, MACROH2A1, MAD2L1, MAF, MAFF, MAG, MAGI1, MAGOHB, MAMDC2, MAOA, MAP3K1, MAP3K14, MAP4, MAPKBP1, MAST4, MASTL, MATN2, MBTPS1, MCCC2, MCM10, MCM2, MCM4, MCM6, MCUB, ME3, MEDAG, MEGF8, MEIS1, MEIS2, MELK, MEOX1, MEOX2, METTL17, METTL3, METTL8, MFAP2, MFAP4, MICU3, MKI67, MKLN1, MMAB, MME, MMP1, MMP11, MMP2, MMP9, MMRN1, MMRN2, MND1, MOB3B, MOCS1, MPHOSPH8, MPHOSPH9, MPRIP, MRAP, MRC1, MRGPRF, MRNIP, MRPL13, MRPL14, MRPL19, MRS2, MRTFA, MSH6, MSR1, MSRA, MSRB3, MST1, MT1X, MTDH, MTERF3, MTFR1, MTFR1L, MTFR2, MTHFD2, MTMR9, MTURN, MTUS1, MUCL1, MXI1, MXRA7, MXRA8, MYADM, MYBL2, MYCT1, MYH10, MYH11, MYL6, MYL9, MYLIP, MYLK, MYO15B, MYO5A, MYO9A, MYOF, MYOM2, N4BP1, N4BP2L1, N4BP2L2, NAA15, NAALADL1, NACA, NAP1L2, NAP1L3, NATD1, NAV2, NAV3, NBN, NBR1, NCAPG, NCAPG2, NCAPH, NCOA1, NDC1, NDC80, NDN, NDNF, NDRG2, NDUFAF6, NEDD4L, NEK2, NEK9, NES, NFAT5, NFATC2IP, NFIA, NFIC, NGFR, NID1, NISCH, NKTR, NOL10, NOP53, NOP58, NOSTRIN, NOTCH4, NOVA1, NPFF, NPHP3, NPR1, NPY2R, NR2F1, NR3C2, NR4A1, NRG1, NRG2, NRN1, NSA2, NSD2, NSG1, NT5C2, NTAQ1, NTF4, NTN4, NTRK2, NUB1, NUCKS1, NUDCD1, NUF2, NUFIP2, NUMA1, NUP214, NUSAP1, NXF1, OAF, OAS2, OGN, OGT, OIP5, OLFM4, OLFML1, OLFML2A, OLFML3, OMD, OPRPN, ORC6, OSBPL8, OSBPL9, OSR1, OTUD4, OTUD6B, OXTR, P2RY12, P2RY13, P3H2, P4HA3, PABIR1, PACC1, PAFAH1B1, PAFAH1B3, PAK2, PAK5, PALM, PALMD, PAMR1, PAPLN, PAQR4, PARD3, PARD3B, PARP1, PARVA, PAXBP1, PBK, PCBP2, PCCA, PCDH17, PCDH18, PCK1, PCLAF, PCM1, PCNA, PCNX1, PCOLCE, PCSK5, PCSK7, PDCD4, PDCD6IP, PDE1C, PDE2A, PDE5A, PDE7B, PDGFA, PDGFD, PDGFRA, PDGFRL, PDK4, PDLIM1, PDLIM3, PDLIM4, PDLIM7, PEAK1, PEAR1, PECAM1, PELI1, PELI2, PENK, PER1, PER2, PER3, PFDN5, PGM5, PGP, PGR, PHF1, PHF20L1, PHLDB1, PHYHD1, PHYHIP, PHYKPL, PI15, PI16, PICK1, PID1, PIGM, PIGR, PIGV, PIK3C2G, PIK3R1, PIMREG, PINK1, PINLYP, PIP, PKD2, PLA2G12A, PLA2R1, PLAC9, PLAT, PLD2, PLEKHA4, PLEKHA7, PLEKHH2, PLIN1, PLIN4, PLK3, PLK4, PLOD2, PLPP1, PLPP3, PLPPR1, PLSCR4, PLTP, PNKD, PNN, PNP, PNPLA2, PNPLA7, PNPT1, PNRC2, PODN, POGK, POLE2, POLQ, POLR2K, POPDC2, POU6F1, PPARG, PPAT, PPID, PPIL1, PPL, PPP1R12B, PPP1R14A, PPP1R15A, PPP6C, PPT2, PRC1, PRDM2, PRELP, PREX2, PRIMA1, PRKCH, PRKD1, PROS1, PRPF40A, PRR11, PRRC2B, PRRG3, PSMA4, PSMA7, PSMD14, PSME4, PSPH, PSRC1, PTBP3, PTEN, PTGDS, PTGER4, PTGS2, PTHLH, PTMA, PTN, PTPN21, PTPRB, PTPRE, PTPRG, PTPRZ1, PTTG1, PUM1, PURA, PUS7L, PXN, PYCR1, R3HDM1, RAB10, RAB22A, RAB2A, RAB2B, RAB40B, RAB5IF, RABEP1, RABIF, RACGAP1, RACK1, RAD21, RAD51, RAD51AP1, RAD51B, RAD54B, RAD54L, RAI2, RALA, RAMP2, RAP1A, RAPGEF2, RAPGEF3, RARRES2, RASIP1, RASL10A, RASSF6, RBFOX2, RBM12B, RBM19, RBM23, RBM5, RBMS2, RBMS3, RBMX, RBP4, RBPMS, RCBTB2, RECK, RECQL4, REEP5, REEP6, RELN, RERE, RERGL, RESF1, REST, RETREG2, REV1, REXO1, RFC2, RFC4, RFX2, RGL1, RGS12, RHOJ, RHOU, RILPL2, RING1, RIPK2, RMI1, RMI2, RNASE4, RNASEH2A, RND3, RNF207, RNF38, RNF39, RNFT2, RNH1, ROBO3, ROBO4, ROR1, RPL10A, RPL12, RPL13, RPL13A, RPL14, RPL15, RPL22, RPL29, RPL3, RPL35A, RPL37, RPL39L, RPL4, RPL7A, RPRD1A, RPS11, RPS23, RPS27, RPS6KA2, RPS9, RRM2, RRP15, RSAD2, RSPO1, RSPO3, RSRC1, RSRC2, RTL5, RUNX1T1, S100P, S1PR3, SAC3D1, SACK1D, SALL4, SAMD5, SAP30L, SAPCD2, SASH1, SAT2, SC5D, SCAP, SCARA5, SCGB3A1, SCN2B, SCN3A, SCN4B, SCN7A, SCRN2, SCUBE2, SDC3, SEC14L1, SEC14L2, SEC31B, SELENOI, SELENOP, SELP, SEMA3C, SEMA3G, SEMA5A, SEMA6D, SERHL2, SERPING1, SESN1, SETBP1, SF1, SF3B1, SFRP1, SGF29, SGO2, SGSH, SGSM2, SH3BGRL2, SH3BP5, SH3D19, SH3PXD2B, SH3RF2, SHCBP1, SHE, SHROOM3, SIK2, SIK3, SIKE1, SIPA1L1, SIRT3, SLC16A3, SLC19A3, SLC25A16, SLC25A19, SLC25A27, SLC25A37, SLC25A45, SLC26A3, SLC27A1, SLC27A6, SLC28A3, SLC35F3, SLC44A1, SLC48A1, SLC4A1AP, SLC4A7, SLC52A2, SLC7A14, SLC7A3, SLIT2, SLIT3, SMARCA2, SMC3, SMC4, SMC6, SMG7, SMOC2, SMYD1, SNCA, SNCG, SNRNP25, SNRNP70, SNRPE, SNRPG, SNRPN, SNTB2, SNX1, SNX33, SOAT1, SOBP, SOCS2, SON, SORBS1, SOX17, SOX7, SP1, SPAG5, SPARCL1, SPATA13, SPATA18, SPATA6, SPATS2, SPC24, SPC25, SPRY1, SPRY2, SPTAN1, SPTBN1, SQLE, SREK1, SRP72, SRP9, SRPK1, SRPX, SRSF4, SRSF5, SRSF6, SRSF8, SSBP2, SSPN, SSX2IP, ST6GALNAC6, ST8SIA2, STAB1, STAC2, STAM2, STARD13, STARD9, STAT1, STAT3, STAT5B, STC2, STEAP2, STIL, STK4, STMN1, STON2, STRBP, STX12, STX6, SVEP1, SYF2, SYN2, SYNCRIP, SYNE1, SYNE3, SYNM, SYNPO, SYNPO2, SYT8, TAC1, TACC1, TACC3, TAF2, TAF5L, TAGLN, TAOK1, TBC1D13, TBC1D2B, TBCE, TBX15, TCEAL7, TCF19, TCF7, TCF7L2, TCTN3, TDP1, TDRKH, TEAD4, TECPR2, TEF, TENM2, TESC, TF, TFDP2, TFPI, TGFB1I1, TGFBR2, TGFBR3, THBD, THRAP3, THRB, THRSP, THUMPD3, THYN1, TICRR, TIE1, TIMELESS, TIMM17A, TIMP2, TIMP4, TINAGL1, TIPRL, TK1, TLE2, TLE4, TM4SF18, TM9SF3, TMEM132C, TMEM178A, TMEM237, TMEM245, TMEM255A, TMEM273, TMEM37, TMEM59, TMEM65, TMEM88, TMEM91, TMEM97, TMOD1, TMPO, TMT1A, TMTC1, TNFSF12, TNFSF4, TNIP1, TNMD, TNN, TNNT3, TNPO1, TNS1, TNS2, TNS4, TNXB, TOM1L2, TOP1, TOP2A, TP53RK, TP63, TPCN1, TPM1, TPM2, TPM3, TPR, TPX2, TRABD2B, TRARG1, TRIM14, TRIM29, TRIM56, TRIM59, TRIM63, TRIM68, TRIOBP, TRIP13, TRMT1L, TRMT9B, TROAP, TRPC1, TSC1, TSHZ1, TSHZ2, TSHZ3, TSLIG2, TSLIG3A, TSLP, TSPAN4, TSPAN7, TSPAN8, TSPYL2, TTBK2, TTC12, TTC28, TTK, TUBGCP6, TUT7, TWIST2, TXN, TXNDC9, TXNIP, TYMS, U2SURP, UACA, UBA6, UBA7, UBE2C, UBE2F, UBE2S, UBE2T, UBE2V2, UBE2W, UBFD1, UBL3, UCHL5, UGGT1, UGT2B28, UHMK1, UHRF1, UNC119B, UNC5C, UQCC6, UQCRC2, USP1, USP31, USP47, USP53, UTRN, VAMP2, VAMP3, VAPA, VEGFD, VGLL3, VIPR1, VPS11, VPS13A, VPS36, VPS51, VSIR, VTA1, VWA5A, VWF, WASF2, WASL, WDFY2, WDR1, WDR12, WDR27, WDR5, WDR86, WDTC1, WIF1, WLS, WNK1, WSB2, WWC1, XBP1, XDH, XKR6, XPC, XPOT, YAP1, YWHAB, YWHAZ, YY1, ZBED3, ZBTB16, ZBTB20, ZBTB4, ZBTB44, ZBTB7C, ZC3H11A, ZC3H6, ZCCHC24, ZCRB1, ZDHHC4, ZER1, ZFHX4, ZFP36, ZFP36L1, ZFP36L2, ZFR, ZFYVE1, ZFYVE21, ZHX3, ZMAT3, ZNF10, ZNF106, ZNF177, ZNF184, ZNF211, ZNF219, ZNF236, ZNF267, ZNF334, ZNF367, ZNF385B, ZNF385D, ZNF395, ZNF423, ZNF540, ZNF608, ZNF638, ZNF662, ZNF677, ZNF800, ZSCAN18, ZWILCH, ZWINT, ZZZ3
Column: oncotarget-08-14003-s002.xlsx-GSE3744-Unnamed_4

Genes (1412): A2M, AAGAB, AASS, ABCA6, ABCA8, ABCA9, ABCF2, ABHD11, ABHD12, ABLIM3, ACACB, ACKR1, ACKR4, ACOT7, ACP1, ACSL4, ACSM5, ACSS2, ACTG1, ACVR1C, ADAM33, ADAM8, ADAMDEC1, ADAMTS5, ADAR, ADCY4, ADGRA2, ADGRF5, ADGRL4, ADH1B, ADH1C, ADH5, ADIPOR1, ADPGK, ADRB1, AFTPH, AGR2, AGTR1, AHNAK, AK3, AKAP11, AKAP12, AKR1C1, AKR1C2, AKT3, ALAD, ALDH18A1, ALDH1A2, ALDH1L1, ALDH9A1, ALG13, ALG3, ALMS1, ALYREF, AMOTL2, ANGPT1, ANGPTL1, ANGPTL2, ANKRD22, ANKRD29, ANKRD35, ANLN, ANO6, ANP32B, ANTXR2, ANXA1, ANXA11, AOC3, AP1M2, AP1S2, APCDD1, APEX2, APH1A, APOC1, APOD, APOO, APRT, AQP1, ARF1, ARHGAP20, ARHGAP21, ARHGAP32, ARHGAP42, ARHGAP6, ARHGEF28, ARHGEF40, ARHGEF6, ARID1B, ARID5B, ARL1, ARL8B, ARLN, ARMCX4, ARPC3, ARRB1, ARSD, ASB1, ASF1B, ASPM, ATAD2, ATOH8, ATP2A2, ATP5PO, ATP6AP1, ATP6V0B, ATP6V1F, ATXN1L, ATXN3, AUP1, AURKA, AURKB, AZI2, B3GALT6, B4GALT6, BAIAP2, BAMBI, BATF2, BBS7, BCL2A1, BCL2L12, BCL6, BCOR, BDH2, BHLHE40, BHMT2, BICC1, BICDL1, BIK, BIN1, BIRC5, BLM, BMP2, BMPR2, BNC2, BNIP2, BORA, BPNT1, BSCL2, BTBD7, BTBD8, BTNL9, BUB1, BUB1B, BUB3, C10orf88, C14orf180, C1R, C1RL, C2orf68, C4orf46, C6orf89, C8orf88, CA3, CA4, CABLES2, CACFD1, CACNA2D1, CALB2, CAMK2N1, CAND1, CANT1, CAPG, CAPN13, CASP3, CAST, CAT, CAV1, CAV2, CAVIN1, CAVIN2, CBR4, CBX4, CBX7, CC2D2A, CCBE1, CCDC167, CCDC178, CCDC28B, CCDC3, CCDC50, CCDC82, CCDC85A, CCDC88C, CCM2L, CCNA2, CCNB1, CCNB2, CCNE2, CCNL1, CCT3, CCT5, CD248, CD300LF, CD300LG, CD302, CD36, CD72, CDC14B, CDC20, CDC42SE1, CDC45, CDCA3, CDCA5, CDCA8, CDH11, CDH5, CDK1, CDK4, CDKN2C, CDKN3, CDO1, CDR2, CDS1, CDT1, CELF2, CENPA, CENPE, CENPF, CENPM, CENPN, CENPU, CEP112, CEP120, CEP15, CEP350, CEP55, CEP68, CEP85, CERS6, CERT1, CES1, CFD, CFH, CFL2, CFLAR, CGN, CHCHD2, CHD9, CHEK1, CHL1, CHRDL1, CHTOP, CIAO2A, CIB1, CIDEA, CIDEC, CISD2, CIZ1, CKLF, CKS2, CLDN3, CLDN4, CLDN5, CLEC14A, CLEC3B, CLEC7A, CLGN, CLIC5, CLMP, CLU, CNBP, CNOT11, CNRIP1, CNTNAP3, COA1, COA4, COA6, COBLL1, COL10A1, COL15A1, COL6A6, COMP, COPG1, CORO2A, CORO2B, COX4I2, COX7A1, COXFA4L3, CPEB1, CPED1, CPS1, CPSF6, CRABP2, CREBRF, CREG1, CRIM1, CRK, CRYAB, CRYBG3, CRYZL1, CSAD, CSDE1, CSE1L, CSK, CSNK1D, CSNK2A2, CSTF2, CTPS1, CTSB, CTSH, CWF19L2, CXCL10, CXCL11, CXCL12, CXCL9, CXCR4, CYB561, CYB5R1, CYBRD1, CYGB, CYP2U1, CYP51A1, CYTH2, CYYR1, DAAM2, DAB2, DAP3, DAPK2, DBF4, DBNDD1, DCAF13, DCBLD2, DCLK1, DCN, DCTPP1, DCUN1D3, DDIAS, DDR2, DDX19B, DDX39A, DEFB132, DEGS2, DENND1B, DENND2A, DEPDC1, DEPP1, DGAT2, DIAPH2, DICER1, DIPK2B, DIXDC1, DLC1, DLGAP5, DMAC1, DMD, DNAAF9, DNAJA1, DNAJB4, DNAJC10, DNAJC21, DNAJC9, DORIP1, DPCD, DPM2, DPP3, DPT, DPY30, DPYSL2, DSEL, DTL, DTWD1, DUS4L, DUSP10, DUSP5, E2F8, EBF1, EBF2, EBF3, EBP, ECHDC1, ECM2, ECPAS, ECRG4, ECSCR, ECT2, EDNRB, EEA1, EEF1E1, EEF2K, EEPD1, EFEMP1, EFEMP2, EGFLAM, EHBP1, EHD2, EIF2AK1, EIF4A3, EIF4E3, EIPR1, ELAVL1, ELK3, ELMOD2, EMC10, EMCN, EME1, ENAH, ENPP2, ENTPD1, EOGT, EPB41L2, EPRS1, EPS15, EPSTI1, ERG, ERGIC1, ERMP1, ERO1A, ESD, ESPN, ESRP1, ESRP2, ESYT2, ETFRF1, ETNK1, ETS2, EXOC6, EXOSC1, EZH1, EZH2, EZR, F12, F3, FABP4, FAM107A, FAM110A, FAM13C, FAM149A, FAM162B, FAM168B, FAM171A1, FAM20A, FAM228B, FAM43A, FANCD2, FANCI, FAXDC2, FBLN5, FBXL3, FBXL4, FEN1, FER, FERMT2, FEZ1, FGD4, FGF2, FGFBP2, FHL1, FIGN, FIRRM, FKBPL, FLAD1, FLRT2, FMO2, FOXA1, FOXM1, FOXN3, FOXO1, FOXO6, FOXP1, FOXP2, FRA10AC1, FREM1, FRG1, FRMD3, FRMD4B, FSAF1, FSTL1, FUT8, FXYD1, G0S2, GABARAPL1, GABPA, GADD45B, GALE, GALNT15, GALNT16, GALNT17, GALT, GAS1, GAS6, GAS7, GATAD2B, GBP5, GCNT1, GCOM1, GDPD1, GEMIN6, GFOD1, GGTA1, GHR, GID4, GID8, GIMAP1, GIMAP8, GINS1, GIPC2, GJB2, GLI2, GMFB, GNAI1, GNAL, GNAQ, GNG11, GNG12, GNG2, GNL3L, GNPNAT1, GOLGA8H, GORAB, GOT1, GPAM, GPATCH4, GPC3, GPD1, GPIHBP1, GPR137B, GPR146, GPR160, GPR183, GPRASP1, GPRC5A, GPX3, GRK3, GSKIP, GSN, GSPT1, GSTM5, GTF3C2, GTSE1, GUK1, GULP1, GYG2, GYPC, H2AZ1, H2AZ2, H2BC12L, H2BC21, H2BC5, H2BC9, H4C8, HADH, HBB, HBP1, HCFC2, HDAC4, HDDC2, HDGF, HEATR1, HELLS, HIC1, HID1, HIF3A, HINT3, HIPK2, HIPK3, HLA-DQB1, HLF, HMGA1, HMGB2, HMGB3, HMMR, HNMT, HNRNPC, HOPX, HOXA10, HOXA4, HOXA5, HOXA7, HOXC10, HOXC11, HPRT1, HRCT1, HSPA12B, HSPA8, HSPB2, HSPB6, HSPB7, HSPE1, HYCC1, HYI, ID4, IDE, IDH2, IDI1, IER3IP1, IFI30, IFT56, IFTAP, IGDCC4, IGF1, IGFBP6, IGIP, IGSF10, IGSF9, IL11RA, IL18, IL33, IL4I1, ILDR1, ILF2, INHBA, INHBB, INHBC, INMT, INPP1, INTS8, IQGAP3, IRF7, ISG20L2, ITGA1, ITGA7, ITGB1BP1, ITIH5, ITM2A, ITPA, ITSN1, ITSN2, JADE1, JAM2, JAM3, JAZF1, JMJD6, JPT1, JTB, KANK3, KAT2B, KATNAL1, KATNIP, KCMF1, KCNB1, KCTD10, KCTD12, KCTD5, KHDC4, KHDRBS1, KIF11, KIF14, KIF20A, KIF23, KIF26A, KIF2C, KIF4A, KIFC2, KIRREL1, KL, KLC2, KLF15, KLHDC1, KLHL12, KLHL29, KLHL31, KLHL42, KLHL5, KMO, KNL1, KNOP1, KPNA1, KPNA2, LAGE3, LAMA4, LAMC1, LAMP3, LAPTM4B, LAPTM5, LARP4, LARP4B, LATS2, LCA5, LDB2, LEO1, LEP, LEPR, LEPROT, LETMD1, LGALS8, LHFPL6, LHX6, LIFR, LIG1, LILRB4, LIMS2, LIPE, LIPT1, LLGL2, LMNB1, LMNB2, LMO2, LMOD1, LNPEP, LNX2, LPAR1, LPAR6, LPL, LPXN, LRBA, LRCH1, LRCH3, LRIG2, LRPAP1, LRRC1, LRRC15, LRRC17, LRRC59, LRRC8C, LRRN4CL, LSM4, LSR, LTAP1, LTBP4, LYPLA2, LYRM7, LYRM9, LYSET, LYVE1, LYZ, MAB21L1, MACO1, MACROH2A1, MAD2L1, MAD2L2, MAF, MAGI1, MAL2, MAMDC2, MAN2A2, MAOA, MAP1LC3C, MAP3K20, MAP7, MAPK1, MAPK13, MAPKAPK2, MARCKSL1, MARF1, MBNL1, MBOAT7, MCAM, MCC, MCCC2, MCM2, MDK, MECOM, MEF2C, MEIS2, MELK, MEOX1, MET, METRN, METTL21A, MFAP4, MGAT4A, MGLL, MICU3, MIF, MITF, MKI67, MLLT11, MLPH, MME, MMP11, MMP9, MMRN2, MND1, MOB1A, MOB3B, MOB3C, MOCS1, MORF4L2, MOSPD1, MOV10, MPPED2, MRAP, MRAS, MRGBP, MRGPRF, MRPL42, MRPL49, MRS2, MSI2, MSRB3, MT1M, MTERF4, MTF2, MTFR2, MTHFD2, MTURN, MUC1, MXD4, MXRA8, MYCBP2, MYCT1, MYH11, MYL9, MYO6, MYRIP, NAALADL1, NATD1, NAV3, NAXE, NCAM1, NCAPH, NCBP1, NCBP3, NCK1, NDC80, NDN, NDRG2, NDUFAF4, NECTIN2, NEDD9, NEK2, NEK7, NELFCD, NEURL1B, NEXN, NFATC2IP, NFIX, NHLRC2, NIPSNAP3B, NKAP, NME1, NOLC1, NOSTRIN, NPAS3, NPR1, NPR2, NR1D2, NR3C1, NRG2, NRN1, NSD2, NSUN2, NTRK2, NUDT16L1, NUF2, NUP50, NUP62, NUSAP1, OAF, OGN, OIP5, OLFML1, OLFML2A, OLR1, OMD, ORC6, ORMDL2, OSBPL1A, OSBPL2, OSR1, OTUD1, P2RX4, P2RY12, P2RY14, P3H2, P4HB, PABIR1, PABIR2, PACC1, PAFAH1B1, PAFAH1B3, PAK4, PALMD, PAM, PAMR1, PARP1, PARP12, PARP9, PARVA, PAXIP1, PBK, PBX1, PCDH19, PCDH9, PCGF5, PCK1, PCLAF, PCNA, PCNX1, PCOLCE2, PCSK5, PCYOX1, PDE2A, PDE3B, PDE7B, PDGFC, PDGFD, PDGFRA, PDIA4, PDS5B, PDXK, PDZRN3, PEAR1, PELI2, PELO, PER1, PER2, PER3, PEX3, PGAP4, PGAP6, PGK1, PGM5, PHF19, PHF20, PHF3, PHLDB1, PHYHD1, PHYKPL, PID1, PIGM, PIK3C2A, PIK3C3, PIK3CA, PIK3R1, PIK3R2, PILRA, PIMREG, PIP4K2C, PJA2, PKM, PLA2G12A, PLA2G7, PLAC9, PLAGL1, PLAUR, PLEKHA6, PLEKHF2, PLEKHH2, PLIN1, PLIN4, PLK1, PLP1, PLPP1, PLPP3, PLSCR4, PMF1, PML, PMP22, PNISR, PNO1, PNP, PNPT1, POGK, POLE2, POLK, POLR1D, POLR2H, POU6F1, PPARG, PPIF, PPIH, PPM1H, PPP1CA, PPP1R11, PPP1R12B, PPP1R14A, PPP1R3E, PPP2R1B, PPP3CB, PPP4C, PPT1, PRC1, PRCC, PRDX1, PRELID3B, PREX2, PRICKLE2, PRIMA1, PRKCA, PROS1, PRR11, PRR7, PRRG3, PRTFDC1, PSMA5, PSMB2, PSMB4, PSMB5, PSMC4, PSMD11, PSRC1, PTAR1, PTBP1, PTEN, PTGER3, PTGFR, PTPN21, PTPRB, PTPRG, PTPRM, PTTG1, PURA, PYCR1, QKI, RAB11A, RAB11FIP2, RAB11FIP4, RAB22A, RAB3GAP1, RAB3IP, RAB40C, RAB7B, RABIF, RAC3, RACGAP1, RAD51, RAD51AP1, RANBP1, RANBP9, RAP1A, RAPGEF3, RASA3, RASIP1, RASL12, RBM17, RBMS1, RBMS2, RBMS3, RBP4, RBP7, RBPMS, RCBTB2, RDH11, RDH5, RECK, RECQL, REPIN1, REV1, REV3L, RFX2, RFX5, RGCC, RGL1, RGMA, RGN, RGS1, RGS5, RHEB, RHOF, RHOJ, RILPL2, RIOX1, RIPK2, RITA1, RMI2, RNASE4, RNASEH2A, RNF114, RNF149, RNF150, RNF19B, RNF213, RNPEP, ROBO4, RPA3, RPL7, RPN2, RRM2, RRP15, RUFY3, RUNDC3B, RUNX1T1, RUSC1, RUVBL1, RXRA, S100B, S100P, SACK1D, SAMD4A, SAMSN1, SAP30, SAP30L, SASH1, SAV1, SAYSD1, SBF2, SBK1, SCAMP3, SCAPER, SCARA5, SCN4B, SCRN2, SDHD, SDK1, SEC23IP, SEC24A, SEH1L, SEL1L, SELENOH, SELENOI, SEMA3G, SEPHS2, SERINC1, SERP1, SERPINF1, SERPING1, SETBP1, SF3B4, SFPQ, SFRP1, SFXN2, SGCB, SGCD, SGF29, SGO2, SH3BGRL2, SH3D19, SH3GLB1, SH3KBP1, SHANK3, SHE, SIDT1, SIDT2, SIK2, SIPA1L3, SIX4, SKI, SLAMF8, SLC16A3, SLC16A7, SLC19A3, SLC20A1, SLC25A13, SLC25A17, SLC35A2, SLC35B1, SLC35D2, SLC38A10, SLC39A4, SLC44A4, SLC50A1, SLC52A2, SLC6A6, SLC7A5, SLIT3, SLK, SMAD4, SMAD9, SMARCA2, SMARCA5, SMARCC2, SMC1A, SMC2, SMIM7, SMOC2, SMS, SMYD3, SNRPA1, SNRPB, SNRPC, SNRPE, SNRPG, SNTB2, SNX1, SNX13, SNX21, SNX3, SNX33, SOD3, SORBS1, SORBS3, SORD, SOX4, SOX6, SOX7, SP1, SPAG1, SPAG5, SPART, SPON2, SPP1, SPRY2, SPTBN1, SQLE, SRP54, SRPK2, SRPX, SRSF8, SRSF9, SSBP1, SSBP2, SSPN, SSX2IP, ST3GAL6, ST8SIA4, STAG1, STAMBP, STARD10, STARD13, STAT1, STAT5A, STAT5B, STIL, STIP1, STK36, STMN1, STMP1, STX12, STX2, STX3, STXBP2, STYXL1, SUCLA2, SUCLG1, SUCO, SULF1, SVEP1, SWAP70, SYAP1, SYDE1, SYN2, SYNE3, SYNGR2, SYNPO2, TACC1, TACC3, TACR1, TAL1, TASOR, TBC1D2, TBCB, TBCE, TBX15, TCEAL7, TCEAL9, TCF4, TDO2, TEAD1, TEF, TEK, TFPI, TGFB1I1, TGFBR2, TGFBR3, THEM6, THRSP, THYN1, TIMELESS, TIMM13, TIMM17A, TIMM17B, TIMP1, TIMP4, TINAGL1, TK1, TLN2, TM4SF18, TM9SF1, TM9SF3, TMC5, TMC6, TMCO1, TMED2, TMED9, TMEM100, TMEM106C, TMEM132A, TMEM132C, TMEM147, TMEM204, TMEM220, TMEM33, TMEM37, TMEM41B, TMEM43, TMEM47, TMEM51, TMEM54, TMEM63C, TMEM9, TMOD1, TMPO, TMT1A, TMTC1, TNFRSF12A, TNFSF12, TNFSF13, TNMD, TNPO1, TNS1, TNS2, TNXB, TOM1L1, TOMM34, TOP2A, TOR3A, TOX3, TP53BP1, TP53RK, TPM3, TPX2, TRAPPC3, TRARG1, TREM2, TRIB3, TRIM11, TRIM14, TRIM24, TRIM27, TRIM3, TRIM59, TRIM62, TRIP12, TRIP13, TRIQK, TRMT112, TRPC1, TSC1, TSHZ2, TSLP, TSPAN13, TSPAN17, TSPAN7, TTBK2, TTC17, TTC23, TTC28, TTK, TTLL12, TUBA1B, TXNDC17, TXNDC9, TXNIP, UACA, UBAP2L, UBE2C, UBE2D1, UBE2I, UBE2N, UBE2Q1, UBE2S, UBE2T, UBE2W, UBLCP1, UBQLN1, UBR2, UCHL5, UFC1, UFD1, UGGT1, UHRF1, ULK3, UQCC2, UQCRC2, USE1, USP25, USP3, USP33, USP38, USP47, USP48, USP53, UTRN, VAPA, VAV3, VEGFD, VGLL3, VHL, VIT, VMA12, VOPP1, VPS13D, VPS26A, VPS36, VPS37C, VPS52, VSTM4, VWF, WASF3, WBP4, WDFY2, WDR12, WDR36, WLS, WRNIP1, XPO5, YAP1, YBX3, YIF1B, YRDC, ZBTB16, ZBTB20, ZBTB4, ZBTB41, ZC3H12C, ZC3H13, ZC3H6, ZCCHC24, ZDHHC16, ZEB1, ZEB2, ZFHX4, ZFP36L2, ZFPM2, ZFYVE1, ZHX3, ZMYND8, ZNF106, ZNF148, ZNF200, ZNF207, ZNF281, ZNF296, ZNF506, ZNF521, ZNF672, ZNF710, ZNF75A, ZNRF2, ZWILCH, ZWINT
Column: oncotarget-08-14003-s002.xlsx-GSE21422-Unnamed_4

Paper: PMC5355157 (part 1 of 2)
